Paper: PMC12513482
Source: Rummagene, which extracts columns of genes from supplementary tables. Genes are given as human symbols even where the study used another organism, and not in the table's order.

Column: jciinsight-10-194570-s089.pdf-5-ENSG00000116731; jciinsight-10-194570-s089.pdf-5-PRDM2
Genes (18): PSMA1 MGRN1 DENND6A DSP HTRA2 AEN RRM1 PWWP2A SLC38A2 SCLT1 SETD2 AP1G2 CCDC71L ATP1B3 S100A2 ITPRIP PHF14 TNK2

Column: jciinsight-10-194570-s089.pdf-6-ENSG00000154134; jciinsight-10-194570-s089.pdf-6-ROBO3
Genes (28): PELI2 FGF23 FAAH2 UNK MAML2 NCOA6 KIF22 APRT RER1 LMF2 LRRC23 ABTB3 UBL7 COPZ1 ABCB7 TRMT2A NDUFS3 CD27 CARS2 PDIA4 DUSP4 PIK3R5 TBL3 PARN CRLS1 RFXANK EPSTI1 MRPL41

Column: jciinsight-10-194570-s089.pdf-7-ENSG00000122641; jciinsight-10-194570-s089.pdf-7-INHBA
Genes (22): NCBP1 PRKD2 GMIP ZNF285 PARP2 SRP72 CDKAL1 CCL24 PPP4C AIFM2 HEATR1 RHEBL1 ISG20 FAM161B RGL4 RGS1 ARFRP1 MZT1 TMEM214 ZNF100 GALNT6 FXYD5

Column: jciinsight-10-194570-s089.pdf-8-PRRG4
Genes (22): KDM7A MEGF6 CD27 TTC39B LMBR1L RBFA PRMT1 AKAP1 PGP SLC5A3 POLR3H ATP1B3 DBNDD2 MRPS6 NUAK2 JAK3 MSMO1 CDK2AP1 ASRGL1 CTPS1 SFMBT2 SLC39A8

Column: jciinsight-10-194570-s090.xlsx-Fig_4F-Unnamed_0
Genes (64): TBL3 PWWP2A PSMA1 DSP RFXANK CDKAL1 FAAH2 HTRA2 PIK3R5 DUSP4 KIF22 PARN CRLS1 ZNF100 FAM161B PDIA4 TMEM214 GMIP AEN PELI2 RGS1 PHF14 SETD2 MZT1 RGL4 PPP4C FXYD5 DENND6A ROBO3 TRMT2A MAML2 RRM1 SCLT1 INHBA ABCB7 S100A2 MRPL41 PARP2 LMF2 CARS2 NCOA6 PRDM2 ZNF285 FGF23 AIFM2 CCDC71L NDUFS3 UNK CCL24 AP1G2 CD27 COPZ1 EPSTI1 NCBP1 ITPRIP LRRC23 TNK2 RER1 UBL7 SLC38A2 MGRN1 RHEBL1 GALNT6 ATP1B3

Column: jciinsight-10-194570-s090.xlsx-Sup_fig_10-Unnamed_0
Genes (63): CD27 HTRA2 FGF23 KIF22 SLC38A2 INHBA MGRN1 GMIP CARS2 UBL7 FXYD5 COPZ1 PARP2 SCLT1 NCOA6 RHEBL1 ROBO3 AEN LRRC23 MAML2 TRMT2A PHF14 PARN AIFM2 CCDC71L ABCB7 GALNT6 PELI2 RFXANK S100A2 FAM161B CDKAL1 RGL4 MRPL41 TBL3 SETD2 PIK3R5 NCBP1 PSMA1 DSP NDUFS3 DENND6A PRDM2 RER1 LMF2 ZNF100 PPP4C RGS1 TNK2 AP1G2 ZNF285 PDIA4 FAAH2 ATP1B3 DUSP4 UNK MZT1 EPSTI1 TMEM214 PWWP2A RRM1 ITPRIP CRLS1

Column: jciinsight-10-194570-s090.xlsx-Sup_fig_11E-Unnamed_0
Genes (633): MAF TONSL ACTN1 EVI5 KIAA1549 RFC2 GLUL GJB6 RGS2 DHRS3 ZBTB32 SGMS1 PLPPR2 ASB13 RAB23 DHCR24 TESC GAD1 MTHFD1L KLHL33 CORO1C GPATCH4 ICOS APLP1 RGS16 OSM TRIP6 FOSL1 LIF ATAD3B ANPEP TMEM169 KANK1 GLIS2 VIPR1 MTSS1 PAQR7 B3GNT8 MYO1A CYRIA XRCC2 GJA3 VARS1 SCD SERPINE2 HSPA2 SCARF2 CLGN ZBTB16 LITAF CBX2 JUN PIK3AP1 PLCB1 RORC GPR155 SLC17A9 MSMO1 SLC39A14 SCARB1 LDHA KIAA0408 PMAIP1 HSD17B11 ADM2 ACY3 TXNIP GPR157 UNC13B MTCL3 CCL5 ADA2 AK4 NHLRC4 KMT5B FABP5 PHLDB1 IFI30 EPAS1 NME1 ACVR1C LY9 FGFBP2 SLC16A10 ZMYND19 FAM53B ATP1B3 ADORA2B SLC25A19 AGO4 SLC9A7 LTK PSPH LRRC2 HES6 JAK3 PRXL2A SOX13 TRIM73 ZNF239 NPTX1 TRIO F12 DENND5A PTGIS PLEK GLP1R PRDX1 OGT RASA3 CYB561 AOAH SLC4A11 PACSIN3 CYP51A1 GRK3 TYROBP HES7 CPXM1 SLC15A2 RPP25 SLC29A2 TUBB3 RBFA SMIM35 MPP1 CHAC2 JAG2 GIMAP4 MRTO4 MEGF6 ARRDC5 IFRD2 HSD3B7 TRANK1 CSF2RB KCTD12 MYH10 BAHCC1 ZBTB12 SMAD3 BATF3 WDR12 TMEM38B HMOX1 PHLDA2 MFSD2A FXYD2 AHR LTA SHROOM1 SATB1 FDX2 PLCH1 HSF2BP SLC6A9 UTP4 CCDC74A TST HECW2 OGA SOCS1 FBXO3 NLN TC2N SAMD4A CMPK2 SLC35F3 PARD6G C3AR1 ADD2 N4BP3 DDN ALPK2 TNFRSF12A MZB1 EGFL6 SPRED2 COCH SEPTIN11 PKM SLC43A2 NRARP NR1D2 CCDC86 GALNT10 ZNF487 TOMM40 MILR1 HSPA4L BMP2K PYCR1 NLRP1 LYST GALE METRNL PUM3 SYNM FKBP4 TP53INP1 SYTL2 CHKA VWA5A PTPRK GPT2 PRSS57 FEZ1 ZNF334 TJP3 JAZF1 CTSO SMOX NETO2 TOB1 PRRG4 SGK1 SEH1L SESN1 CSGALNACT1 FOXP3 RHBDF2 COL5A3 DRC2 RAB3A NXT1 CIMAP2 CACNA1I PVR DUSP14 MYO1B ADCY4 CHRNA5 MRPS6 GMPR PGP LAMP3 B4GALT1 PTPN13 KIAA1958 IGSF3 KLRG1 PLEKHH3 DOK3 UHRF1 DYRK3 GFPT2 GLDC BAIAP3 TBC1D8B CTLA4 HOMER1 UBXN10 EAF2 TNNT3 TGFBR3 IER3 CASKIN2 ZNF540 FHL1 HILPDA ACAT2 EXOSC2 WDR4 FBXO6 LRTM3 CD9 PGK1 PTPRJ HDGFL3 PDCD4 NANOS1 ADAM12 SLC25A4 LRRC20 DBNDD2 INAFM2 P4HA2 IFT57 LMBR1L FEN1 WASF1 EHD3 ZBED2 TSPAN13 FADS1 DDX60L NSG1 IGFBP3 PDCD2L PBXIP1 GPRIN1 SCART1 PLCH2 PTP4A3 KIR2DL4 YPEL3 HBEGF CLMB STMN3 ADAMTS4 CHODL NDFIP2 DMXL2 LSS FXYD7 HOOK1 ST6GALNAC2 NEK6 FCMR STS PHF19 TKTL1 PIGW GIMAP8 GLCCI1 BNIP3 TCP11L2 CGN GBE1 TNFRSF13C PPAN CEP170B TMEM91 ARL2 IL18RAP CEBPD VSIG1 OCRL DOCK3 FBXO27 CCR6 CCR5 CDH23 OLFM2 TMEM198 B4GALT2 GNG7 PRF1 EPOP COL5A2 IL17RE CXCR6 P2RY14 CCDC24 FAM222A DNAI2 OAF CDC14B RAP1GAP2 CTPS1 TNFRSF8 KRT79 ADGRG6 TMEM97 PTPRM CARD9 PIK3IP1 TEC TERT LTBP2 PPFIBP1 YPEL1 APLN BOP1 RRS1 SLC4A10 IRS2 TGM5 NMT2 DTHD1 PLAAT4 ABCB1 BRMS1L CSF2 PODXL2 MXD4 IL24 RAC3 HHLA2 DNAJC6 MEOX1 DHCR7 PLXNC1 IL10RA SMIM3 SLC2A6 SLC19A1 TMEM170B ARRDC3 HDAC4 PNRC1 ERN1 CDC42BPB NHSL2 NOLC1 PHKA1 NRSN2 ZNF449 CHIC2 DYRK1B KDM7A IFNG PROK2 CDK4 ZDHHC23 KLHL24 C1GALT1C1 FASN HPDL ABAT NPAS4 PDE7B DPEP2 SPR NEURL1 SCML1 PANK1 KIF19 TCEAL9 MYC PNO1 PLS3 BYSL IRGM EXOSC5 NUAK2 RENBP DAPK2 ADCY3 SASH1 HSPE1 PC SRM NINL IPO4 PFKFB4 ERRFI1 PDE4D PRDM5 ZC2HC1A MAPRE3 NBPF19 CPNE5 NUDT10 SPOCK2 MYB IL18 MEX3B BTN3A1 KLRB1 PLXND1 HLA-E IER5L KLRC4-KLRK1 EXTL2 PYROXD2 ATAD3A MAPT ADGRE1 IFIT2 ITM2C ACE CIB2 C4orf46 RBM43 HAVCR1 GPCPD1 CAMKK1 EPHA4 PROCR EPHB4 MYL9 NIBAN2 USP6NL SLC44A5 CREBRF GATM HEATR9 ITSN1 TRIM45 ATP12A STX3 TNFAIP3 ATP1B1 CDC6 EGR1 CD70 PNMA3 SLAMF8 CHST1 ZBP1 GIMAP1 FBXO32 AGAP1 CCDC136 DYNC2H1 IGFLR1 FIGNL1 NKX3-1 CLIC3 BEND3 SAMD3 GNL3 LASP1NB PDCD1LG2 PER2 IRF8 BLK RAB20 DRAM1 RIPOR2 SNED1 AMD1 MPZL1 ZNF215 IFIT3 TLCD5 NUGGC COA7 IL2RA GPR137C DCTPP1 GZMA HSPH1 CCR2 VGF GZMK LRP8 CATSPERB RANBP1 ENPP6 AACS TMEM200A SLC25A10 MVK SYDE2 GBGT1 ABTB1 TMEM201 ZNF229 SORL1 MAP3K21 ATP7B TENT5C PPRC1 INKA1 TLR1 MYOF KLRK1 EOMES SLC5A3 INAVA KLHL23 SEMA6C TTC22 SLC29A1 TUBG1 ITGA6 GPR65 CDC50B DLG5 TSPAN2 EEF1E1 UBE3D FRMD6 PYGL NR6A1 HACD1 IRAK3 MIMS2 PUS7 CISH TRAP1 GJB2 HNRNPAB TLE1 FOXO3 FILIP1L CCNA1 S1PR5 FAM162A FBXO2 PRR22 ORC6 PTRH2 AUTS2 TRPM2 EGFL7 CEACAM1 PDE3B CYP1A1 ARG2 PAICS HYAL2 TRARG1 DHX33 FAM8A1 ANK1 CD24 TENM1 H1-0 TP63 ANKLE1 MTSS2 NATD1 FLT4 EMILIN2 NT5DC2 CR1 TMEM45A SORT1 CADM1 ERCC6 PRSS16 EMP1 ENPP3 OGFRL1 MMP15 MUC1 RTN4IP1 GPA33 TNFSF11 PLS1 TEX30 SLCO4A1 CDC45 DRAXIN IL7R ZNF593 CIITA CTSF IL6R CDK2AP1
